Paper: PMC11867540
Source: Rummagene, which extracts columns of genes from supplementary tables. Genes are given as human symbols even where the study used another organism, and not in the table's order.

Column: mmc1.docx-0-Gene
Genes (5): GAPDH, BGLAP, SPP1, MMP9, ACP5
